Paper: PMC11864812
Source: Rummagene, which extracts columns of genes from supplementary tables. Genes are given as human symbols even where the study used another organism, and not in the table's order.

Column: NIHMS2052784-supplement-1.pdf-0-Gene
Genes (16): ACTL6A, E2F6, EXOSC4, GTF2I, INO80C, L3MBTL3, LAS1L, MBD1, MLLT1, MTA1, PRDM2, PRKCB, PSIP1, SIRT7, SMARCA1, ZMYND8
